Source: Rummagene, which extracts columns of genes from supplementary tables. Genes are given as human symbols even where the study used another organism, and not in the table's order.

Genes (35): SERP1, C11orf65, SPDL1, NFKB1, RNF220, TP53, TAF8, MECOM, ARHGAP25, ZBTB24, ATF7IP, ZBTB20, PMF1-BGLAP, TCL1B, MAD1L1, HOXA2, DLK1, ATM, CYTH1, UQCRC1, NUP205, ITPR2, LTBR, BCL2, ACVRL1, TCL1A, CENPN, TERT, RBPMS, SETD2, PPP2CB, RPN1, SLC35B1, FOXS1, KRABD3
Column: media-2.xlsx-S_Data3-Unnamed_4
Caption: mCA presence across the genome was associated with diverse incident infections (defined in **Supplementary Data 1**)

Paper: PMC7685330
